Source: Rummagene, which extracts columns of genes from supplementary tables. Genes are given as human symbols even where the study used another organism, and not in the table's order.

Genes (10): VCAN, COL5A1, MMP11, SULF1, COL1A1, COL1A2, FN1, INHBA, COL11A1, POSTN
Column: fcell-12-1403122.nxml-TABLE_1-Gene

Genes (5): C3, CXCL12, C7, IGFBP6, CXCL14
Column: fcell-12-1403122.nxml-TABLE_2-Gene

Genes (10): COL10A1, COL5A1, COL5A2, COL12A1, CTHRC1, COL1A2, COL1A1, COL8A1, COL3A1, COL11A1
Column: DataSheet1.PDF-0-Cancer

Genes (6): THBS2, INHBA, POSTN, SULF1, FN1, VCAN
Column: DataSheet1.PDF-1-MMP11

Genes (17): COL5A2, COL5A1, THBS2, COL1A1, SULF1, POSTN, COL10A1, COL11A1, FN1, COL3A1, COL12A1, COL8A1, COL1A2, INHBA, MMP11, VCAN, CTHRC1
Column: DataSheet1.PDF-2-Cancer

Genes (12): IGFBP6, CFD, CXCL12, FBLN1, DPT, IGF1, APOD, GSN, C7, CXCL14, PTGDS, C3
Column: DataSheet1.PDF-17-Cancer

Paper: PMC11137237
